Paper: PMC8423626
Source: Rummagene, which extracts columns of genes from supplementary tables. Genes are given as human symbols even where the study used another organism, and not in the table's order.

Column: 41588_2021_922_MOESM3_ESM.xlsx-S18-Unnamed_4; 41588_2021_922_MOESM3_ESM.xlsx-S21-Supplementary_Table_21_Major_characteristics_of_six_genetic_groups_in_Brassica_juncea; 41588_2021_922_MOESM3_ESM.xlsx-S22-Supplementary_Table_22_Genomic_polymorphisms_in_six_genetic_groups_of_Brassica_juncea; 41588_2021_922_MOESM3_ESM.xlsx-S23-Supplementary_Table_23_Genome-wide_average_LD_decay_in_six_genetic_groups_of_Brassica_juncea
Caption: PacBio long-read sequencing, Illumina short-read sequencing, BioNano optical mapping and Hi-C data (Supplementary Fig. **1**)  Supplementary Tables 1–42
Genes (5): BAG6, C6orf47, CLIC1, GPANK1, PRB3
